Paper: PMC12355867
Source: Rummagene, which extracts columns of genes from supplementary tables. Genes are given as human symbols even where the study used another organism, and not in the table's order.

Column: 12967_2025_6958_MOESM7_ESM.docx-0-Symbol
Genes (18): A2M ABT1 ACAT1 ACO2 ADAM17 AGO2 AKAP4 ANKLE2 AOX1 APOH ATP5F1A CAT CNDP2 CPN2 CREM ENO1 MT-ATP8 PFKP

Column: 12967_2025_6958_MOESM7_ESM.docx-1-Symbol
Genes (16): C9 CCDC127 CHD6 CLIC4 CNP CPNE4 CYP2C9 DNAJC10 EEF1A1 ELP6 FGB PCBP1 REV1 RMND5A UBR3 UCP2

Column: 12967_2025_6958_MOESM7_ESM.docx-2-Symbol
Genes (19): ALDOA EIF3CL ESRP2 EXOG FAM120C FGD6 FGG FLNA FN1 GALM GAPDH GATM GLMN GPX1 GRHPR HEATR5A HPR LANCL1 PKHD1L1

Column: 12967_2025_6958_MOESM7_ESM.docx-3-Symbol
Genes (22): ACSL1 BARX1 CHRM2 HEATR5B HNRNPA1 HNRNPA3 HPX HSP90AB1 HSPA8 HSPD1 KLHDC8A LDHA LY9 MAP3K6 MED17 MNS1 MYBPH MYH2 NEBL PITPNM2 UTY VPS13A

Column: 12967_2025_6958_MOESM7_ESM.docx-4-Symbol
Genes (14): CRIPTO DOP1B ENO2 GPX4 LRRK2 NUP214 PCED1B PDIA3 PGK1 PHB1 PPIAL4H PPIF PRDX2 PSMD5

Column: 12967_2025_6958_MOESM7_ESM.docx-5-Symbol
Genes (16): ARHGDIA DDX19B OSCP1 PKM PPM1H RAB3GAP1 RAC1 RALGAPA2 RBM26 RBP4 REXO4 RHPN1 SMG1 SRRM5 SRSF4 TF

Column: 12967_2025_6958_MOESM7_ESM.docx-6-Symbol
Genes (18): DDX39B ITK NSF SH3BGRL3 SHOX2 SIDT2 SOD1 SPATA31D1 STAT2 SUCLG2 TKT TLN1 TPI1 TTC7B UBA5 WFDC3 YWHAZ ZZEF1
